Paper: PMC9208075
Source: Rummagene, which extracts columns of genes from supplementary tables. Genes are given as human symbols even where the study used another organism, and not in the table's order.

Column: MOL2-16-2432-s002.docx-2-UCSC_Gene_Name
Caption: tumor samples across eight different tumor types to represent a pan‐cancer validation set (Table **S1**)  Fig. S1. Upset plot showing the number of DMPs that were common to all cancer types and those that were found in cancer types individually. Fig. S2. Upset plot showing the number of pan‐cancer and tumor‐specific DMPs. Fig. S3. Density plot outlining the genomic distribution of differentially methylated blocks (DMBs) across the cancer types. Fig. S4. Overview of pan‐cancer model metrics for all tested predictor combinations. Fig. S5. Cleveland plot overviewing the local and maximal AUC means of partial least squares‐discriminant analysis (PLSDA) models for classifying each of the 14 tumor types against all others. Fig. S6. Density plot of the distribution of partial least squares‐discriminant analysis (PLSDA) cross‐validated AUCs of different 6‐probe combinations classifying each of the 14 tumor types against all others. Fig. S7. Receiver operating characteristic (ROC) curves for the best performing type‐specific partial least squares‐discriminant analysis (PLSDA) models 6 CpG probes as predictors. Table S1. Overview of the GEO methylation datasets used for external validation. Table S2. Summary of DMPs across tumor types  Click here for additional data file
Genes (12): BARHL2, WT1, FOXG1, SIX3, GCM2, NKX2-4, VAX1, ZIC4, EVX2, TAC1, PRDM14, PAX6

Column: MOL2-16-2432-s003.xlsx-Suppl_Table_3_new_genes_pancanc-Gene
Caption: significantly variable among the tumor types (Figs S1 and S2 and Tables S2 and **S3**)  Table S3. Percent methylation overview of the pan‐cancer differentially methylated genes. Table S4. Details of identified DMRs across tumor types  Click here for additional data file
Genes (657): NKX2-5, HOXA2, TRERF1, EXTL3, TBXT, DYNLT5, ALDH1A2, UNC13D, SUGCT, EYA4, PRRX2, TMPRSS6, SLC22A16, ODAPH, CLIC1, KCNK2, ADGRD1, SKOR1, NXPH1, DBNDD1, FOXI2, ST14, LRRC74A, RUNDC3A, MET, DLX5, GRK5, EPHA5, DUOXA2, PAX6, SDC1, EGR3, CCDC40, FOXB2, TBX20, DGKA, TRIM15, FAM114A1, GUCA1A, CALHM3, ADCYAP1, CAPN2, NEUROD2, OLIG3, A1BG, TMPRSS4, CACNA2D4, SP8, EBF2, CILP2, NPBWR1, IGSF9B, ITGA8, LHX2, C1QL2, GRHL3, GALNT17, MCHR2, TBC1D4, DOK7, HAS1, PENK, HIC1, CALB1, SORCS3, NKAPL, BLCAP, RAPGEF4, PCDHA2, MEOX2, ANKS1B, DDC, CSMD3, TRH, BTBD17, MGAT5B, CLVS1, FOXB1, EFHD2, TMEM51, HOXD11, GPC6, PPP1R14A, SPRED2, CLDN5, GATAD2A, MYF6, COL8A1, NOS1AP, IRX4, OR6M1, GPC5, CHD2, CAMP, TRIM72, FEZF2, TBX18, FAM78B, ACTC1, SLC7A14, ELK3, PHOSPHO1, GRID1, SIX6, NR2E1, NDNF, SLC17A6, EBF1, DAB1, BARHL2, PAX9, CACNG8, ITGA4, BDNF, FBLL1, LIMA1, FAM167A, SYTL3, POU4F3, TBC1D21, KCNC2, P4HA3, CNIH3, STIM2, CD34, PRR23C, TNRC18, TRIM71, MB21D2, PCDHA12, CDH8, HRCT1, CIMIP1, TMEM132C, PAX3, PAX7, RUNX3, THY1, SCHIP1, KIAA1143, TBX4, IQSEC3, SLC25A33, PRDM6, POU4F1, KCNA6, TPSG1, SLC18A3, FOXP4, OLIG2, FLT4, XKR6, TIAM1, CYP1B1, STAU2, CBLN1, SFN, MEST, ZPBP2, PHOX2B, OBSCN, IGF2BP1, LAMA5, ADRA1A, CNTNAP5, ZNF106, OTX2, PRDM14, MSX1, RASSF2, ZIC4, MTRR, ALX4, TTC22, IFFO2, FAM120A, BEND4, HOXD8, CERS3, RSPH9, S100A2, EOMES, SLC9A4, SYNDIG1L, TERT, SALL3, LHX3, SOX14, SYT12, SHISAL1, NRCAM, FIGLA, CDC25B, MROH6, DNM3, EMX1, KIF19, SHOX2, GBX2, TBX15, GDF6, CYFIP1, PRKCB, MED12L, CHAT, TAL1, PFKFB3, TBPL2, INSYN2A, ZNF575, DMRTA2, AMIGO3, TRIP13, GALNTL6, DGKI, ALDH3B2, ITGA9, BABAM2, PDE4B, EHBP1L1, SPRED3, HCK, CACNA1H, SHISA9, SLFN12L, ZFHX3, BCAN, ANK1, PCSK1, LBX1, INPP5A, HHLA2, KRTAP8-1, PDZK1, KIRREL3, IGF1, IL11RA, ANK2, ELFN1, NRN1, GRIN2D, ZIC1, USP5, TUFT1, TMEM132B, CNR1, CNTNAP2, ARMC7, WDR88, CUX2, S1PR4, CACNG3, MYO3A, CMIP, LACRT, ADAMTS12, AHNAK2, EVX1, OR56A3, SSBP3, SLC6A18, MEGF10, SLC24A2, TFAP2D, TBX5, KIF26A, PITX2, SMAD6, PRR23A, RFX4, PPM1G, KCMF1, SEMA6B, PIEZO2, PTPRN2, ADAMTS10, P2RY6, LPAR5, DTX1, OR6C65, CACNG5, FOXD3, LEP, CTNND2, CORO1C, TAC1, PSKH2, CNR2, TMCC1, SLC39A11, FMNL1, MYT1L, E2F8, ZNF274, GRM1, PBX1, CEACAM4, VWA5B1, NTF3, GLRA1, ALX3, ITGB4, SOX1, EPHX3, SLC25A2, EN1, EVX2, SLC2A1, OSR2, PDE10A, HOXC9, GPR6, AVPR1A, PTGDR, KCNMA1, VWA7, SIX3, PROSER2, LHX9, MAP2K6, VSTM2B, SNTG2, ZAR1, MMP9, KRTAP11-1, LRRN4CL, L1TD1, C14orf39, BCAT1, ZFP42, ARL16, C1orf94, RELN, OTP, KIFC3, TMEM50A, CLYBL, SLC25A25, SLC44A4, FERD3L, TNIP2, LHX8, HIVEP3, ADGRL4, HORMAD2, HMX3, PRDM16, GRIN2A, ASAP1, PKM, PRKCE, TBR1, CARTPT, PCTP, FOXD2, ASCL4, DRD2, TLX1, SIPA1L1, ESRRG, FGF5, NKX6-2, NKX2-6, CAPSL, VIPR2, ATG9B, BAHCC1, TRIM59, HAND2, PLCXD3, CYTH2, UCHL1, ST8SIA3, SLC26A4, SLC6A19, RNF220, LHFPL4, CACNA1B, PITX1, KCNS2, CAMK1G, CRYM, LAT2, GSX1, PRKAG2, PCDHA6, OR5AS1, HMX2, PLEKHN1, SLC13A5, AGAP3, GHSR, AKAP13, CACNA1I, TRIM29, STUM, PHLDA3, RAPGEF5, LMX1A, CLIC3, KRT12, SLC10A4, IRX1, CNTNAP1, TOX2, CPNE5, STAP2, KCNA4, ST6GALNAC5, TLX3, MIER2, SH2D2A, ADA2, PARP4, GPLD1, TMEM132D, DBX1, HBQ1, WDR49, WT1, PCDH17, HTR5A, ADAMTS20, SH3RF2, ITGB1, SH3BP4, POU4F2, SLC6A3, BARHL1, MPPED1, ST8SIA5, FCRLB, MEFV, PKP3, CLEC14A, PHACTR1, PRDM13, CUX1, C1QL4, HDAC5, APLP1, KCNQ1, PHOX2A, SLC12A5, ZBTB10, DCHS2, PCNX2, HOXD9, EGFLAM, TNN, TLX2, TBC1D1, CDKAL1, VGLL2, MDFI, MAGI2, FCMR, TP73, DUSP28, MYOD1, PPFIA4, SPRR4, POLR1A, NEUROG1, BBC3, OR51M1, KLHL29, MDGA1, LHX5, LGALS9, HOATZ, PACRG, UGT3A2, PRRT1, TNXB, SPAG6, INPP5F, PCDHGA4, SLC32A1, IFFO1, AHNAK, TREM1, CPXM1, HSPG2, OR5P3, GJC2, SELENOI, NPY, GCM2, MORN1, RARA, TSPAN18, ILDR2, BMERB1, GALNT2, PTP4A2, COL17A1, MMP23B, PEX6, CHRNE, IQSEC1, LTBP3, NMBR, FAM184B, TAOK3, IL22RA2, TEX26, DCD, TRIO, SP9, ECRG4, KRT7, CRMP1, EXOSC2, USP44, PNPLA6, ATP8A2, HOXD10, IL4I1, KSR1, PPP1R13L, POU3F3, PAPOLB, NRG1, GTF3C1, SYT8, KCNN4, PSMG3, S100A9, MMP12, VSTM2A, LONRF2, SLITRK5, AURKB, UBASH3B, SOBP, DPP6, PCBP3, CHRM2, ZNF154, ZNF177, PHC3, SRD5A2, USP29, S1PR3, MACROH2A1, ACTA1, BAIAP2L1, MYEOV, HOXA3, PKLR, LMTK1, ZBTB46, IRX5, LRRK1, PNPLA1, SNX20, WRAP73, NCOR2, NKX2-4, RSPO2, PCGF2, TWIST1, SH3RF3, MAMDC2, SOX17, NKAIN3, PODN, ATP4A, HROB, MMP7, JPH3, TDRD10, COL16A1, TEKTL1, DUOXA1, COL20A1, LCE2A, CACNA1E, TFAP2B, CACNG7, TMEM196, NCKAP5, CACNA1C, NEFM, SLC35F2, FBXO5, PLEKHG6, PRDM8, PRLHR, OR6N1, NRXN3, RESP18, SECTM1, KRTAP7-1, ENDOD1, OR2C3, CRHBP, ZNF560, RPTOR, C3orf52, NPTX2, TANGO6, FOXG1, TECTA, ELAVL4, ZBED2, SYCP1, FLI1, SSUH2, ZNF709, COL11A1, LHX1, VAX1, SIM1, TTC39A, CDKN1A, FAM13A, GET4, TCF21, GFRA2, ZIC5, CCDC8, NRARP, PTF1A, TINAGL1, C1QTNF4, SIK3, CELF4, SEMA4A, PTPRF, NKX2-3, RPH3AL, HOXD12, RGR, BSX, ASIC2, NKX6-1, APCDD1L, ANKMY1, VSX2, KLHL25, SPEG, EPHA8, LRRC3B, SACK1A, MKX, PCDHGA2, AFF1, GDF7, ZSCAN30, LOC728392, GYG1, CACNA1A, LVRN, DUSP29, NKX2-8

Column: MOL2-16-2432.nxml--Gene
Caption: Following the filtering steps (Fig. **2**)  Overview of the Illumina CpG sites that were used in the final prediction models for both pan‐cancer and type‐specific classification. IGR, intergenomic region; TSS, transcription start site; UTR, untranslated region–WT1PCDH24LRRN4BATFHOXC4PON3C6orf97TMEM63ABCAS3CNTD2NFIXPTPRN2FAM193BAFF3PLXNC1
Genes (15): PON3, WT1, AFF3, BATF, PLXNC1, NFIX, CCDC170, CDHR2, CCNP, PTPRN2, TMEM63A, BCAS3, LRRN4, FAM193B, HOXC4
